Paper: PMC6004671
Gene lists read by software from the paper's tables and supplementary files (Rummagene). Names were converted to human gene symbols, whatever the organism studied; row order is not kept.

Column: 40104_2018_262_MOESM2_ESM.docx-0-Gene
Caption: PCR System (Applied Biosystems). Primers used for real-time PCR are listed in Additional file **2**  Table S2. Primers used for real-time PCR. (DOCX 18 kb)
Genes (7): GPAT4, FASN, ACSL1, ACACA, SCD, GPAM, UXT
